Paper: PMC8909779
Source: Rummagene, which extracts columns of genes from supplementary tables. Genes are given as human symbols even where the study used another organism, and not in the table's order.

Column: cancers-14-01190.nxml--Target
Caption: of miRNAs and their targets in TGCT development that have been reported so far. **Table 1**  Targets and functions of miRNAs involved in TGCT pathogenesisLATS2UnknownFBXW7CDK6HMGA1CSF1, CX3CL1PEG3IRF1IRF2
Genes (7): CDK6, FBXW7, HMGA1, IRF1, IRF2, LATS2, PEG3
